Paper: PMC3694547
Gene lists read by software from the paper's tables and supplementary files (Rummagene). Names were converted to human gene symbols, whatever the organism studied; row order is not kept.

Column: MI2013-928315.nxml--MMPs
Caption: in vascular tissue and play pathogenic roles in vascular remodeling via regulating VSMC behaviors (**Table 3**)  MMPs and VSMC behaviors in vascular remodelingMMP-2Migration/invasion↑MMP-9MT1-MMPProliferation/migration↑MMP-1MMP-3MMP-7
Genes (5): MMP3 MMP7 MMP2 MMP14 MMP9
